Paper: PMC7595622
Gene lists read by software from the paper's tables and supplementary files (Rummagene). Names were converted to human gene symbols, whatever the organism studied; row order is not kept.

Column: pgen.1009089.s007.docx-0-gene
Caption: pairs with p-values < 3.3×10−7 if Bonferroni correction further adjusts for 10 traits tested (**S5 Table**)  Cross-tissue gene-trait association test results from tissue enrichment analysis using UTMOST.(DOCX)  Click here for additional data file
Genes (24): ABCD2, ALS2, C1orf162, CA7, CATSPERT, CPZ, DCLK2, DPP9, DUSP15, DYNC1LI1, ELMOD2, FTL, GDPD5, GLTP, GRIA1, KIDINS220, L3MBTL2, LYVE1, PIAS2, PPP2R2C, SLC7A4, TRAF3, TREH, VCAM1

Column: pgen.1009089.s006.docx-0-GENE
Caption: identified single-tissue and cross-tissue gene-trait associations. For single-tissue tests, 124 gene-trait pairs were identified (**S4 Table**)  Single-tissue gene-trait association test results from tissue enrichment analysis using UTMOST.(DOCX)  Click here for additional data file
Genes (43): ABCD2, ADAMTS7, ALG10B, ARID3B, BEAN1, BRSK1, C1orf162, CCDC181, CCDC87, CEP128, CEP70, CPZ, DCTPP1, FSIP2, GIPC2, GLTP, HILPDA, JARID2, KATNAL2, KCNH7, KIFC3, L3MBTL2, LIMS1, LRFN4, MBD2, MYO18A, PCDH9, PDE7B, PLA2G4B, PRORP, PRSS36, PRUNE1, SEC11C, SELENON, SOD3, SPARC, STARD3, STATH, STX17, TRAF3, TREH, ZFAND2B, ZNF79
